Paper: PMC4502554
Gene lists read by software from the paper's tables and supplementary files (Rummagene). Names were converted to human gene symbols, whatever the organism studied; row order is not kept.

Column: SCI2015-841062.nxml--Markers
Caption: control. Sequences for the primer pairs and their product lengths (bp) are given in **Table 1**  List of used primers and their sequencesBeta actinCD29CD44CD45CD73CD90CK1CK10CK14CK16CK18CK19Collagen-3VimentinFGF 7DesminOct-4NanogSSEA4
Genes (10): ITGB1, THY1, POU5F1, KRT16, NT5E, KRT10, CD44, PTPRC, KRT14, KRT19
